Paper: PMC9927221
Gene lists read by software from the paper's tables and supplementary files (Rummagene). Names were converted to human gene symbols, whatever the organism studied; row order is not kept.

Column: DataSheet_1.docx-1-Gene
Caption: IL-10, inducers of M1 and M2c macrophages, respectively, were detected at negligible amounts ( **Supplementary Table 1**)  Click here for additional data file
Genes (9): APOBEC3A, CCL13, CD163, CXCL10, CXCL11, IFIT1, TBP, TLR3, TLR7

Column: DataSheet_1.docx-2-AC004024_1
Caption: IL-10, inducers of M1 and M2c macrophages, respectively, were detected at negligible amounts ( **Supplementary Table 1**)  Click here for additional data file
Genes (135): ACIN1, ADD1, ADPRM, ANG, ANXA2R, ARHGAP27, ARMC5, ATF1, AXL, BBS4, BLNK, BUD13, C1GALT1, C2CD5, CCDC112, CCP110, CD69, CDKN1C, CHST12, CHST14, CWC22, DEFB1, DYRK4, ELOVL3, FAM76B, FMC1, FSTL3, FXYD6, GAPT, GMPR, GPR155, H2BC11, H2BC5, HELQ, HELZ2, HESX1, HEXD, HPSE, HSH2D, ICAM2, IFNB1, IKBKB, IL6ST, JPH4, JUP, KDM5D, KIAA0319L, KIN, KLK10, KPTN, KRI1, LIN7B, LPCAT4, LRRC40, MAGEF1, MED25, MICU1, MRPS31, MTHFSD, NAT8, NCOA7, NEK8, NEU3, NEXN, NLRX1, NR1D1, ORAI3, ORC4, PARD6A, PARP10, PDE1B, PHACTR4, PIAS4, PIDD1, PLA2G2D, PLAAT3, PLK2, PPP1R26, PPP1R3D, PRMT9, PRUNE1, PUS7L, PXK, RAB39A, RB1, RBM45, RENBP, RGS18, RNF8, RSRP1, SAFB2, SELENOO, SELL, SEPSECS, SESN1, SIGLEC11, SIRT3, SIRT5, SLC15A4, SLC25A30, SP3, SPATS2L, SPTLC2, STAP1, TENT5A, THOC2, TLR3, TLR7, TNFSF8, TOP3A, TPSAB1, TRIM25, TRIM52, TRPM2, UNC93B1, VAMP1, WDSUB1, XPO6, ZBP1, ZIK1, ZKSCAN3, ZNF212, ZNF217, ZNF331, ZNF441, ZNF45, ZNF480, ZNF613, ZNF615, ZNF684, ZNF689, ZNF786, ZNF79, ZNF823, ZNF845

Column: DataSheet_1.docx-4-AC004540_2
Caption: IL-10, inducers of M1 and M2c macrophages, respectively, were detected at negligible amounts ( **Supplementary Table 1**)  Click here for additional data file
Genes (323): ACHE, ACOD1, ACP3, ACSL1, ADAM28, ADGRE1, AIFM2, AK3, AKR1B1, ALAS1, ALDH2, AMPD3, ANKRD22, ANTXR2, APOL1, APOL2, APOL3, APOL4, APOL6, APOO, ARID5B, B4GALT1, B4GALT5, BATF3, BCL2L14, BTG1, C12orf57, C19orf12, C1QB, C1R, C1RL, C1S, C1orf122, C2, C5orf15, CA11, CALHM6, CASP7, CBLN3, CBX6, CCDC50, CCL15, CCL19, CCL23, CCL5, CCNA1, CCR7, CD274, CD33, CD40, CD44, CDC42EP2, CDKN1A, CDKN2D, CEACAM21, CEACAM3, CEACAM4, CELF1, CFB, CFLAR, CHI3L2, CHST2, CISH, CLCF1, CLDN7, CLEC4D, CLEC4E, CLEC6A, CLU, COXFA4L3, CP, CPD, CRISPLD2, CSF2RB, CSF3, CTDSP2, CTLA4, CTSO, CUL1, CXCL1, CXCL12, CXCL2, CXCL3, CXCL5, CXCL8, CXCL9, CYP27B1, CYRIA, DAPP1, DENND5A, DHTKD1, DRAM1, DTX2, EBI3, EDN1, EHD1, EPM2AIP1, EPOP, ERAP2, EREG, ERLIN1, ETV7, FAM177A1, FCAR, FCGR1A, FLOT2, FPR2, FZD1, G0S2, GADD45B, GADD45G, GBP1, GBP2, GBP3, GBP4, GBP5, GCC2, GCH1, GGT5, GIMAP7, GIMAP8, GJB2, GK, GNG11, GNS, GPR132, GPR157, GPR84, GRAMD1A, GYPC, GZMB, H6PD, HAPLN3, HIF1A, HLA-DOA, HLA-DOB, HLA-DPB1, HLA-DQA1, HLA-DQA2, HLA-DQB1, HS3ST3B1, HSD11B1, HSPA2, ICAM1, IDO1, IER3, IGFLR1, IL10RA, IL13RA1, IL15, IL15RA, IL1B, IL27, IL2RA, IL32, IL3RA, INHBA, INSIG2, IRAK3, IRF1, IRF3, IRF4, ITGB8, ITPRIPL2, JAK3, KCNE5, KCNJ2, KIAA0040, KYNU, LAMB3, LAMP3, LILRA1, LILRA4, LIMK2, LMNB1, LRP12, LRRC61, LRRK2, LSS, LYPD3, LYZ, MAP1LC3A, MAP3K7CL, MAP3K8, MARCHF9, MARCKSL1, MCL1, MCMBP, MCOLN2, MLLT11, MMP14, MSANTD3, MSC, MT1A, MT1B, MT1E, MT1F, MT1G, MT1H, MT1HL1, MT1M, MT1X, MT2A, MTF1, MTHFD2, MTMR11, MYO1G, N4BP2L1, NAMPT, NBN, NCF1, NDRG1, NEMP1, NFKB2, NFKBIA, NFKBIZ, NIPAL3, NKG7, NLRC5, NUAK2, NUB1, OR2I1, OSM, P2RX7, PAG1, PDP1, PDPN, PFKFB3, PIM1, PLA1A, PLAAT4, PLAUR, PNRC1, POLB, PPA1, PSMB10, PSME2, PSTPIP2, PTGER4, PTGES, PTGIR, PTGS2, PTPN2, PVR, QSOX1, RAB29, RAP2C, RCAN1, RCN1, RHBDF2, RHOH, RHOU, RILPL2, RIPK2, RNF19B, RNF24, S100A12, S100A8, SAA1, SCARF1, SCN1B, SDC4, SELENOM, SEMA4D, SERPINA1, SERPINB2, SERPINB9, SERPING1, SLAMF1, SLAMF7, SLC2A6, SLC30A1, SLC31A2, SLC35H1, SLC39A8, SLC6A12, SLC7A11, SMAP2, SMCO4, SNX10, SOCS1, SOCS3, SOD2, SPINT2, SSTR2, ST6GALNAC2, STAP2, STAT4, STBD1, STING1, STK26, STOM, STX11, SUSD6, TAGAP, TAP1, TAP2, TAPBP, TIFA, TLR8, TMEM176B, TMEM38B, TMEM41A, TMEM63B, TNF, TNFAIP2, TNFAIP6, TNIP1, TP53INP2, TRAF1, TREM1, TSC22D1, TSFM, TUT1, TXN, UBD, VAMP5, VILL, VMA22, WARS1, WNT5A, ZC3H12A, ZFP36

Column: DataSheet_1.docx-5-ABI3
Caption: IL-10, inducers of M1 and M2c macrophages, respectively, were detected at negligible amounts ( **Supplementary Table 1**)  Click here for additional data file
Genes (122): ACE, ANG, APOBEC3A, ARL4C, AXL, B3GNT7, BLZF1, BST2, CBR1, CCDC112, CCL13, CCP110, CD163, CD69, CHST12, CLEC7A, CMPK2, CTSC, CTSL, CXCR4, DEFB1, DPP4, EIF2AK2, FCGR2C, FCGR3A, FCGR3B, FPR3, FSTL3, FXYD6, GAL3ST4, GMPR, GNGT2, GPR155, H2AC25, HELZ2, HERC5, HERC6, HESX1, HPSE, HS3ST1, HSH2D, HSPA6, ICAM2, ID3, IFI44, IFIT1, IFIT2, IFIT3, IFITM2, IFITM3, IL10, IRF7, ISG15, JUP, KLK10, LACC1, LGMN, LILRA5, LPAR6, LY6E, MAFB, MASTL, MGAT4A, MNDA, MPEG1, MS4A6A, MX1, MX2, NCOA7, NEXN, NR1D1, NT5C3A, OAS1, OAS2, OAS3, OASL, OLFML2B, OLR1, P2RY6, PDE1B, PDK4, PHACTR4, PLAAT3, PLK2, PMP22, PNPT1, QPRT, RABAC1, RIGI, RIN1, RTCB, SAMD9, SDC3, SELENOO, SELL, SHFL, SIDT2, SIGLEC11, SIGLEC12, SLC38A5, SLFN12, SPATS2L, SSB, STAP1, TASL, TENT5A, TIFAB, TLR3, TMEM123, TNFSF13, TOR1B, TRIM14, UBA7, UNC93B1, USP18, VMO1, VSIG10L, XPO6, ZBP1, ZKSCAN4, ZNF331, ZNF350
